Paper: PMC6456716
Gene lists read by software from the paper's tables and supplementary files (Rummagene). Names were converted to human gene symbols, whatever the organism studied; row order is not kept.

Column: fgene-10-00266.nxml--Host_Gene
Caption: are supported by existing literatures. Interestingly, many of our predicted associations are supported (see **Table 5**)  Cancer-associated m6A sites supported by literatureGLI1SRGAP1BCDIN3DPRICKLE1WNK1GDPD5KCTD21KDM4DALKBH8CUL5DIXDC1XRRA1ZEB1
Genes (13): BCDIN3D, KDM4D, XRRA1, KCTD21, CUL5, ZEB1, GDPD5, SRGAP1, ALKBH8, PRICKLE1, WNK1, DIXDC1, GLI1
